Paper: PMC10172359
Source: Rummagene, which extracts columns of genes from supplementary tables. Genes are given as human symbols even where the study used another organism, and not in the table's order.

Column: 41531_2023_Article_515.nxml--Gene_associated_with_Parkinson_s_disease
Caption: mapped genetic variants in the identified genomic segments to protein-coding genes using MAGMA (Table **2**)  Some genes in shared genomic segments are associated with both Parkinson’s disease and the volume of subcortical brain structuresCRHR1PLEKHM1MAPTSPPL2C and NSFGPNMBATXN2LATP2A1TUFMCD19 and LATRABEP2 and SPNS1
Genes (7): ATP2A1 ATXN2L CRHR1 GPNMB MAPT PLEKHM1 TUFM
